Paper: PMC12681561
Source: Rummagene, which extracts columns of genes from supplementary tables. Genes are given as human symbols even where the study used another organism, and not in the table's order.

Column: main.nxml-Table_1-Enzyme
Genes (6): GALNS, GLB1, GUSB, IDUA, NAGLU, SGSH
